Source: Rummagene, which extracts columns of genes from supplementary tables. Genes are given as human symbols even where the study used another organism, and not in the table's order.

Genes (64): ITK CBL INPPL1 GRB2 RASA1 CSK PIK3R3 SH2D3A TNS2 VAV1 SHC1 BCAR3 LCP2 GRAP CBLB SYK GRB10 RIN1 SLA CRK CHAT GRAP2 SRC LCK YES1 ABL2 GRAPL SH2D2A VAV3 INPP5D CRKL SH2B3 SH3BP2 BLK PTPN6 NCK1 FES SH2B2 TEC SHF FYN PIK3R2 SH2B1 ZAP70 VAV2 CHN2 HCK SHB SLA2 PTPN11 RIN3 SHC4 NCK2 SH2D5 CHN1 SHC3 PLCG2 PIK3R1 SH2D7 FGR PLCG1 ABL1 TNS4 HSH2D
Column: LSA-2023-02359_TableS1.xlsx-Supplementary_Table1-Gene_name

Genes (77): OMG PFN1 SHCBP1L LRAT NFKBIA MAGI3 ASB2 TENT5C ACSBG1 TCP11L1 GNL1 EIF4G2 IKZF3 TAS2R8 DERL2 MSI2 KCNQ5 TRAF3 CAPZA2 AKAP9 RPS8 CSK CYLD SH3KBP1 INMT TST ATP6V1G3 PGM1 ESYT2 PDCD1 RAD21 FUT8 DDX3X POU2F3 UTP15 ASS1 CBL NETO2 DGKZ USP15 PIH1D2 TNFAIP3 EFHB PTPN11 MAX XTBD1 ZSCAN32 GAL DNAJC18 DPY30 SPC25 RFC2 C1orf21 KRT38 ACTR3 FTSJ1 ARPC4 RPS3 ANXA11 NELL2 DCLK3 STOM CABP4 RIPPLY1 MYO1C NFKB2 CTTNBP2NL SLC25A15 SUV39H1 PCDHGA1 GJC2 C21orf91 TRAF2 SPATA2 LGALSL LAMA3 N4BP1
Column: LSA-2023-02359_TableS3.xlsx-All_annotated_positive_list-Genes

Paper: PMC10703992
